Paper: PMC11269713
Gene lists read by software from the paper's tables and supplementary files (Rummagene). Names were converted to human gene symbols, whatever the organism studied; row order is not kept.

Column: 41598_2024_Article_65559.nxml-Table_1-Genes
Genes (8): BCR, CDH7, CLEC17A, GK5, LIFR, ODAM, RALB, SACK1B

Column: 41598_2024_65559_MOESM2_ESM.xlsx-S_Table_2-Unnamed_3
Genes (209): ABLIM1, ACKR5, ACR, ACTR5, ACVR1B, ADAMTS15, ADAMTS9, ADAMTSL3, ADCY1, ADCY2, ADCY4, ADORA2B, ADRA1B, AEBP1, AGA, AKTIP, ALDH2, ALPK2, ANKAR, ANKRD27, ANO5, ANTXR2, AP4E1, APIP, APOE, ARAP3, ARG2, ARHGEF11, ARHGEF12, ARNT, ASTL, ATAD2, ATXN7, BBS7, BCL3, BIRC2, BMP4, C8B, CA6, CA9, CABLES2, CALCRL, CAMK2G, CBL, CCHCR1, CCNE2, CDK12, CELF5, CHD3, CITED2, COL11A1, COL14A1, COPZ2, CPEB4, CPXM2, CTSZ, DGAT1, DGUOK, DNAJC7, DPP4, DPYSL4, DPYSL5, DUSP3, EEA1, EIF4E1B, EIF4E2, EPAS1, ERCC4, ERCC6, EREG, ERGIC1, ESCO1, ETFA, FABP2, FBXL4, FBXO30, FGF10, FLAD1, FNBP1, FNBP1L, FOXL2, GHRHR, GIN1, GPD2, GRAMD1C, GRIA2, GTPBP8, GUF1, GUSB, HELB, HHAT, HIF1A, HLTF, HMGCL, HPS5, HSF1, HSPA9, ID2, IDH1, IFIH1, IFNG, IGF1, IGF2R, IHH, IL4I1, IL5RA, INVS, KCNA3, KCNH4, KLHL2, LDLRAP1, LEF1, LEPR, LHX2, LMTK2, LPCAT4, MAP1LC3C, MAP2K2, MAPK8IP3, MAPKAPK2, MAT2A, MINPP1, MIXL1, MMP11, MYO1H, MYO5C, MYT1L, NDUFS2, NPR1, NPY1R, ODAM, PAFAH2, PAICS, PANK3, PCSK7, PDE1A, PDE3B, PDGFRA, PEX3, PIK3C2G, PIP5K1C, PLA2G2A, PLAU, PLCB3, PLCG1, PLK3, PLOD2, PMCH, PPA1, PPID, PPP1R12B, PPP1R15B, PRKAA2, PRKACA, PSME4, PSPH, PTGIR, PTPN1, PYGO1, RABEPK, RAD51AP1, RAMP1, RANBP3L, RAPGEF2, RARS2, REV1, RICTOR, RIOK1, RNF111, RNF151, RNF214, RNF4, RPS6KB2, RSPRY1, RYR2, SEC14L5, SERGEF, SERPINE1, SGTB, SHH, SP8, SPHK1, SRGN, STX3, SUFU, SYT13, TBC1D8, TBCD, TDO2, TDRD1, TGDS, TMED10, TMTC4, TRIM37, TRIM44, TRNAU1AP, TRPM7, TTC13, TTC9, USF1, VEGFC, WWP1, XRCC1, ZC3H12D, ZNF451, ZNF567, ZNF606, ZPBP, ZRANB3

Column: 41598_2024_65559_MOESM2_ESM.xlsx-S_Table_3-Unnamed_5
Genes (403): ABCA5, ABCB5, ADGRE3, ADGRF1, AEBP2, AGK, AGMO, AHCYL2, AHI1, AKR1B1, ALB, ALOX15, AMTN, ANKDD1A, ANKFN1, ANKRD17, AP3M2, ARAP2, ARHGAP35, ARHGEF26, ARHGEF3, ARL15, ATAD2, ATP2B1, ATR, B3GALT1, BACH2, BCAS1, BCAS3, BCR, BEND6, BPNT2, BYSL, C1orf185, C1orf87, C2orf42, C3orf85, C7, CA10, CA8, CAB39L, CACNA2D3, CADM2, CALB1, CALHM4, CAMKMT, CAPS2, CCDC149, CCDC18, CCDC61, CCDC80, CCND3, CD36, CD96, CDADC1, CDC42BPA, CDC5L, CDC7, CDH11, CDH7, CDH9, CFAP299, CLDN10, CLEC17A, CLNK, CLNS1A, CNBD1, COL11A1, COMMD10, CORO1C, CORO2B, COXFA4, CPNE4, CPO, CRADD, CRPPA, CSMD1, CSMD3, CSN3, CSNK1G1, CSPG5, CTNNBL1, CYB5R1, DAAM2, DACT3, DCLK1, DCTD, DECR1, DENND11, DEPDC1B, DGKB, DHX15, DHX36, DLG1, DMC1, DNAH11, DNAH12, DNMT1, DOCK2, DOCK3, DPPA2, DPPA4, DPYSL5, DRC5, DST, DZIP3, ECE1, EEA1, EFCAB5, EIF4G3, ENAH, ENAM, EPB41L5, EPHA3, EPHA7, EPYC, EXOC4, EYA2, FAM110B, FAM114A1, FAM20B, FAM240B, FAXC, FBXL13, FBXO30, FBXO46, FGF12, FGF14, FIG4, FKRP, FNDC1, FNDC3A, FRY, FSIP1, FYB2, GAA, GALNT10, GALNT14, GASK1B, GCSAML, GHR, GK5, GLI2, GLIPR1L2, GMNN, GNAT3, GNAZ, GPATCH2, GPC5, GPC6, GPLD1, GPR149, GPR45, GRIA4, GRIK1, GRK5, GRK7, GRM3, GRM4, GRM7, GSTT4, GTF2F2, HCN1, HCRTR2, HDAC9, HFM1, HMG20A, HNRNPH3, HTATIP2, IFT81, IL15, IL18R1, IL27RA, IL33R, IL36R, INIP, INPP4B, IQCM, IRF2, ITGA1, ITGA2, JADE1, JAM3, JCHAIN, KCNAB1, KCNH5, KHDRBS2, KIAA0319, KIAA1217, KIAA1549L, KIF6, KITLG, KLHL31, KLHL42, LANCL2, LARP1B, LARS2, LBP, LEKR1, LIFR, LIN54, LMNB2, LNX2, LONRF2, LRRC1, LRRIQ3, LRRN1, LYN, LYPD1, MACC1, MACROD2, MAGI1, MAGI2, MAML3, MAPK4, MBNL1, MBTD1, MCHR2, MED20, MELTF, MINDY3, MITF, MKRN2, MLIP, MMD, MMP16, MMP8, MOCS2, MORC1, MOS, MOSMO, MROH2B, MRPL3, MRPS33, MTFMT, MTUS2, MYO3B, N4BP2, NAALADL2, NALCN, NARS2, NBEA, NBN, NCAM2, NCK2, NDST3, NEMP2, NEU3, NFE2L1, NHEJ1, NKAIN2, NKAIN3, NNT, NOL11, NPTXR, NRG1, NSMAF, ODAM, OPCML, ORC3, OSMR, OSTN, PAQR5, PAQR9, PARD3B, PARP12, PARP8, PARVB, PCYOX1, PDSS2, PENK, PEX5L, PHF14, PHLDB2, PI4K2B, PKP2, PKP4, PLAT, PLCB1, PLCL2, PLS1, PNISR, POC1B, POLR1C, POLR3E, PPP1R12A, PPP1R1C, PRIM2, PRKAA1, PRKG1, PRKN, PRR14L, PRSS37, PTBP3, PTCHD4, PTGFR, PTPN23, PTPN4, PUM1, QRSL1, RAF1, RALB, RALYL, RAPGEF5, RARS2, RBFOX1, REV1, RFC3, RGS3, RIC8B, RIMS2, RIPK2, RLN3, RPL37, RPS20, RRAS, RSF1, RSPO2, RTL6, RUFY3, RUNX2, RYR2, SACK1B, SAMD12, SAYSD1, SCIN, SEL1L3, SELENOP, SEMA3C, SEMA6D, SIDT1, SKAP1, SLAMF7, SLC12A8, SLC15A5, SLC16A12, SLC26A5, SLC29A1, SLC35B4, SLCO5A1, SMARCA4, SORCS3, SOX5, SOX6, SPATA17, SPATS1, SPMIP2, SPRY1, ST18, STK38, STOX2, SULF2, SUMO2, SUPT3H, SUSD4, SYCP2, TAS2R4, TASP1, TBC1D1, TBC1D9, TBC1D9B, TBCA, TENM3, TFDP2, TGFBR3, TGS1, TIA1, TINAG, TMEM135, TMEM156, TMEM178B, TMEM212, TMPRSS9, TOM1L1, TOX, TRERF1, TRHDE, TRIM44, TRMT6, TTC33, UBXN6, UGGT1, UPB1, USP35, USP45, USP49, VAV3, VWA3A, WIPF3, WWC2, XIRP2, XKR4, XRN1, XYLT1, ZCCHC4, ZFAT, ZNF235, ZNF333, ZNF385B, ZNF496, ZNF609, ZNF644, ZNF804A

Column: 41598_2024_65559_MOESM2_ESM.xlsx-S_Table_4-Unnamed_3
Genes (128): ABCB5, AEBP2, AFP, AHCYL2, ALB, ALOX15, ANKRD17, ARHGAP35, ARHGEF26, ARL15, ATAD2, ATR, B3GALT1, BCR, CA10, CADM2, CAMKMT, CCDC18, CD36, CD96, CDH7, CLEC17A, CNBD1, COL11A1, COXFA4, CPNE4, CRPPA, DENND11, DLG1, DNAH11, DOCK2, DOCK3, DPYSL5, DZIP3, EEA1, EIF4G3, EPHA7, FAXC, FBXO30, FGF12, FSIP1, GAA, GALNT14, GASK1B, GCSAML, GK5, GMNN, GPR149, GRIA4, GRIK1, GRK7, HFM1, HTATIP2, IL15, INPP4B, JAM3, JCHAIN, KHDRBS2, KIAA1549L, KIF6, LARS2, LIFR, LIN54, LRRIQ3, MFSD6, MITF, MOCS2, NBEA, NCAM2, NDST3, NEMP2, NKAIN2, NNT, NRG1, ODAM, OSTN, PARP12, PARP8, PCYOX1, PDE1A, PDSS2, PEX5L, PHF14, PKP2, PLCB1, PLCL2, PNISR, PPP1R1C, PRIM2, PRKN, PTPN23, PTPN4, RALB, RALYL, RARS2, RBFOX1, REV1, RIMS2, RSPO2, RUFY3, RYR2, SACK1B, SCIN, SEMA6D, SLC35B4, SNRPG, SORCS3, SOX5, SPMIP2, ST18, STK38, SUSD4, TBC1D9, TFDP2, TGS1, TMEM212, TMPRSS9, TOX, TRIM44, UGGT1, WDR41, WIF1, WWC2, XIRP2, ZNF333, ZNF385B, ZNF609, ZNF804A

Column: 41598_2024_65559_MOESM2_ESM.xlsx-S_Table_5-Unnamed_5
Genes (35): AP5Z1, BBS12, BPTF, BRIP1, CAGE1, DDX24, DMGDH, DNAJC28, DNTTIP2, EIF2D, ETV6, FARP1, GOLGA4, MDN1, MTMR7, NAALAD2, OTOGL, PROM1, PRR14L, PRRC2B, PTPRZ1, R3HCC1L, RIF1, SLC37A3, SLK, SORCS1, SP110, SPATA17, SPHKAP, STMND1, SUSD4, TESPA1, UBXN4, USP53, ZNF23

Column: 41598_2024_65559_MOESM2_ESM.xlsx-S_Table_7-Unnamed_8
Genes (11): ANKRD17, ATAD2, B3GALT1, CA10, CLEC17A, CRPPA, DOCK2, EEA1, GCSAML, MITF, STK38
